Paper: PMC8962912
Source: Rummagene, which extracts columns of genes from supplementary tables. Genes are given as human symbols even where the study used another organism, and not in the table's order.

Column: 21-1831.nxml--Cytokine_or_chemokine
Caption: responses were more highly concentrated in CSF, the site of disease, than in serum (**Table 2**)  Immune mediators in cerebrospinal fluid and serum in 61 confirmed patients with Lyme neuroborreliosis, Ljubljana, Slovenia, 2006–2013*InnateIL-8IL-10TNFIFN-αCCL2CCL3CCL4T-cell adaptiveIFNγCXCL9CXCL10IL-17IL-23GM-CSFCCL19CCL21B-cell adaptiveCXCL12CXCL13
Genes (12): CCL19, CCL2, CCL21, CCL3, CCL4, CXCL10, CXCL12, CXCL13, CXCL9, IL10, IL17A, TNF
